Paper: PMC4067543
Gene lists read by software from the paper's tables and supplementary files (Rummagene). Names were converted to human gene symbols, whatever the organism studied; row order is not kept.

Column: v1.xml-Table_1-Gene_region
Genes (6): CSF1, FGB, GCKR, GRK5, IL5, PROCR
